Paper: PMC4622742
Gene lists read by software from the paper's tables and supplementary files (Rummagene). Names were converted to human gene symbols, whatever the organism studied; row order is not kept.

Column: kepi-09-12-988063-s001.docx-0-Gene
Caption: Table_S1.docx
Genes (6): CATSPER1 SNRPN BOLL PEG3 POU5F1 NANOG
